Paper: PMC9911396
Gene lists read by software from the paper's tables and supplementary files (Rummagene). Names were converted to human gene symbols, whatever the organism studied; row order is not kept.

Column: 41467_2023_36178_MOESM15_ESM.xlsx-kmeans_clustering_of_ZBTB12_pea-Unnamed_9
Caption: Given the evolutionary conservation of ZBTB**12**  Supplementary Data 12
Genes (6): C4A, C2, C7, C5, C3, C6

Column: 41467_2023_36178_MOESM8_ESM.xlsx-ChIP-seq_binding_peaks-Unnamed_14
Caption: tagged ZBTB12 proteins were pulled down, resulting in 3621 ZBTB12 binding peaks (Supplementary Data **5**)  Supplementary Data 5
Genes (606): ASIC2, POLI, ECT2L, DPYSL3, CCSER1, GSK3B, EIF5A, IGSF21, PHKA2, HUS1B, PANX1, BTG3, MARCHF5, CLEC11A, VCL, CCDC85B, PROC, RBM47, KHDC3L, LIN28A, CCND3, HOXB7, EPHB4, TLN1, SNX9, CEACAM21, SMARCA5, PTK7, VPS72, TMEM144, IRF1, IL1R1, CORO2B, LZTS1, HTR1B, NMS, MGA, MEIS2, BRCA1, IMPACT, IL5, NIPSNAP3A, SLC13A1, TBX15, ADGRA2, AFDN, HPSE2, SLC29A2, ZIC1, XKR6, RAVER2, KLF16, TFAP2C, CDH3, OLFM2, SOX17, C1orf56, ZC3HAV1L, SCARA3, ZAR1, HMX3, POLR2H, GTF2F2, KLHDC3, OPCML, FBLIM1, ASB8, KLF9, FAM178B, TSHZ3, VGF, MON1A, CYP8B1, SNPH, PREPL, GAP43, NUFIP1, NECTIN2, KRT8, GFY, SGPP1, ELFN1, SH2B3, OGG1, PIK3AP1, SVIL, TLL2, BCL6B, CHRNA1, CXCR4, ATP8B1, PLPPR1, AMT, SEPHS1, TET3, LAMA3, DGKZ, ERBIN, TENT5B, PCDHGB6, ULK2, CCNO, SESN2, CTPS2, SUMO1, LRFN2, FOXO1, CCDC8, RIF1, MAD2L1BP, HTR2A, FEV, MEF2C, NOMO1, NFE2L3, EMP2, DYRK3, EIF4EBP2, FHDC1, TRIM66, TPH2, FOXO3, ZNF436, AGBL5, SMIM32, MIA2, BMP2, APPL2, PDZRN3, FOXC1, PSD2, FST, SF3B4, HNRNPUL1, DEDD2, CADM4, ZC3H12C, URM1, NRG3, RIPOR3, ENTREP1, ATF7IP, KCNK5, C16orf78, SFR1, RASSF2, SKIDA1, MELK, TMEM250, DNMT3B, SPINDOC, TET1, WNT5A, ST8SIA5, BCOR, ZNF563, FOXM1, CCDC117, ADCY9, CLDN23, PKN3, MGAT3, PGP, UBC, ARHGEF25, HOXD13, NR5A2, NECTIN1, NABP2, CCDC184, TRPC4, TSEN15, DLGAP5, FA2H, IQUB, DAPK1, ADGRL1, TSC22D1, GFI1, CLEC6A, FOLR1, ENDOD1, PTF1A, TMEM60, KDM6B, HS3ST3B1, KIF11, HOXB13, HMX1, DDX3X, MMP24, JADE1, HSCB, PTPN2, AHCY, SMYD2, CAMK2N1, IRS2, TMEM121B, ST18, YJEFN3, HES7, CHRM4, ST8SIA2, CDKN1B, CTNND2, ZFTRAF1, MRPL33, RAB7A, EPRS1, CBX1, CFAP74, SRSF4, GRID1, RAB28, KDM1B, PRKCH, ZFP69B, OR52A1, GIP, MYL6, CNTN1, PSMA1, ZNF438, CRIPTO, CA11, CXCL5, SERINC2, GINS3, EVPL, DRC4, MOBP, ATN1, EP300, ZNF668, FAT4, SLC35F1, TRIM46, RMDN1, AP3B2, LRBA, PPARGC1B, ANXA6, SRC, STAT6, CACNG8, TRABD2B, SPATS1, RCOR2, TMEM37, TNFRSF10D, PRAC2, ARHGEF1, LRFN3, VWA8, KANK1, KDR, SFRP1, LONP2, TNFSF9, KCMF1, PDF, ST14, MAN1A1, CRPPA, ZNF485, NOG, PCIF1, WDR38, HSD17B14, NKX2-2, GJC1, RFTN1, ZFP42, KRT18, MYO1B, WFDC1, MDGA2, COMMD7, ARX, CCDC63, SBK1, TMEM9, PPP1R1A, EPCAM, PRKX, FRAT2, AMOTL1, NXF1, TAFA2, SPTLC2, NDFIP1, MYL3, NPAS3, ICAM1, MADD, RPS3, ZSCAN10, SLAMF1, ZNF483, ZBTB7B, GINS1, LHX6, PRPF38B, PSMD11, MYO3B, PCDHAC2, RUSC2, LBP, S1PR5, COX16, RADIL, CACNG4, SPNS3, RAMP3, NFIC, KIAA1671, GPM6A, MOB3B, ATG16L2, ADRM1, PRAC1, PTMA, CYP26B1, CSMD2, SPATA12, RNF2, LMNB2, EIF5B, FARP1, TRIM68, ASPHD2, AGPAT4, PTGDR, TRANK1, DBN1, UBAP2L, SLITRK3, ANO5, PLSCR4, AHRR, GIPC3, FZD5, FGF19, FGFR1, PM20D1, COL12A1, ZC3HAV1, MAP3K3, UTF1, RTTN, GATA3, SLC35D3, HSPH1, DOK6, ZFHX3, PAPSS2, SLC22A23, HOXD11, SREBF2, SORCS3, ALOX5, IL4I1, FAM161A, GARIN6, ARHGEF4, B4GALT5, E2F3, MB21D2, CUL3, FABP6, DCLRE1C, NLGN4X, HDHD5, SOX14, ZNF441, SLC31A2, DSE, PCSK1, SIM1, TRABD2A, MDK, NKX3-2, TYMS, C11orf52, SLC7A8, RASSF1, HSPD1, FBN3, GTF2IRD1, EDDM3B, NOLC1, SNAP23, CHPF, IGF2BP3, AFG3L2, GJC3, NFAT5, SIX2, PDK3, ZNF777, STPG2, KLF10, VANGL2, AFF1, SMCO4, LRP5, BCAS4, ATXN7L1, PALD1, INSM1, PHIP, TOPBP1, POU2F3, CALB1, ATP11A, LENEP, CACNG7, IPMK, H1-0, LYPLA1, ONECUT2, GNA14, STK39, EN1, ACTC1, NME1, SLC25A38, GUCY1A2, PAX3, TMPO, PAPSS1, TLCD2, HR, ARAP3, CRABP2, TERF1, CELF4, NR1D1, PEX5L, PRKCB, ADA2, ZBED8, ARF1, APPL1, ZNRF4, COL18A1, DAG1, CD74, PRICKLE1, PRDX1, GCNT2, BTN2A1, MOGAT1, ACVR1, TMEM171, PLK4, IRF3, IGDCC3, MFN2, MBLAC2, TTC22, PIPOX, UGT8, SAMD8, UTP25, MN1, NTSR1, POU4F3, CTDSP1, RASSF3, SLC32A1, UBE2Z, STX10, CXXC4, PLD5, NRIP2, GLS, GBX1, CYB5R1, NHSL3, PPP1R13L, CPB2, C8orf58, BEND4, CDHR2, SLCO4C1, CKM, CUEDC1, CAPN3, STRA6, GBX2, AP3B1, GALNT8, PLPP4, GPX1, MORC3, CFAP20, MT4, GALNT15, PIP4P2, ZC3H7A, SSTR1, SPATA16, BAZ2A, MAPK9, DLG4, GPBP1, FLT1, ESRP1, AP2S1, ELMO1, ADORA1, ZFHX4, LRRC59, ZNF532, MID1IP1, STX2, RANBP9, ANKRD49, TRAM1L1, TRAM2, SOX3, GSE1, CALM1, USP44, BAHD1, CACNB2, XDH, MEX3A, MYCN, CEP170B, LRRC55, ZFP3, CLINT1, TAL2, ARSI, C19orf84, ZNF281, ZCCHC3, CGRRF1, STOM, TAMALIN, NELL2, ANOS1, CHST3, CD34, C1orf105, MARVELD3, AEBP2, CCND2, CST5, SEMA4C, IPO8, HK2, PPP1R3C, KLK8, STIP1, PTCRA, FBXW11, ADAMTS12, PITPNM3, PLIN2, MUC4, ZBTB18, SMC1A, KLK15, ZNRF1, SET, OLA1, CYB561, CEBPB, TMEM98, IGF2BP1, C1QL2, FLNB, DLGAP4, ID1, CSNK2A3, SERPINB9, ABAT, CCDC102A, TCF7L1, TNFRSF11A, FMO5, ADRB1, MBOAT7, RAB20, HSP90AA1, NIPA2, UNC13A, SLC27A6, PGM2L1, SPRY2, ADAMTS3, PLEC, TMEM123, DNAH5, PABIR2, ZNRF2, MKRN1, ANO2, PLVAP, DRD1, TNR, GPR15LG

Column: 41467_2023_36178_MOESM8_ESM.xlsx-ChIP-seq_binding_peaks-Unnamed_15
Caption: tagged ZBTB12 proteins were pulled down, resulting in 3621 ZBTB12 binding peaks (Supplementary Data **5**)  Supplementary Data 5
Genes (603): CCND2, SREBF2, ANXA6, STK39, ZNRF2, TMEM171, RIPOR3, MYO3B, ATP11A, FLNB, TLL2, IGDCC3, SNX9, ZBED8, ST8SIA5, GINS3, ZBTB7B, LRRC59, PRAC1, PIP4P2, NRIP2, C1orf105, VGF, CFAP20, C1QL2, CHST3, TMEM37, FLT1, CAPN3, SF3B4, STX2, IRS2, TLN1, H1-0, FOXC1, RCOR2, ST18, KRT18, NECTIN1, WFDC1, WDR38, RASSF3, PRICKLE1, PTF1A, TMEM144, PANX1, HK2, TRAM2, CKM, ESRP1, KCNK5, ADGRL1, PHIP, OGG1, CXCL5, TSC22D1, URM1, SFRP1, ZNF668, DDX3X, DEDD2, GUCY1A2, FOXM1, CCSER1, BRCA1, CGRRF1, CCDC117, CAMK2N1, MYO1B, EP300, LBP, PLA2G2C, CEP170B, OPCML, B4GALT5, DPYSL3, PALD1, RAB7A, ZFHX3, FAM178B, MON1A, GIP, INSM1, MMP24, DLGAP4, POLR2H, MBOAT7, POU4F3, NFAT5, ZFHX4, SEMA4C, FEV, PLD5, MDK, LAMA3, TENT5B, AGBL5, TNFRSF11A, RAMP3, PIK3AP1, NRG3, ARX, BCAS4, IL5, RAVER2, ARHGEF4, ST14, C19orf84, ABAT, PLPP4, TSHZ3, TMEM9, COL12A1, KLF9, PTCRA, LMNB2, PREPL, ASPHD2, TRAM1L1, GCNT2, MADD, MB21D2, C16orf78, C8orf58, LRP5, EN1, NIPSNAP3A, ADORA1, APPL1, APPL2, AHRR, LENEP, MELK, ADGRA2, KDR, ACVR1, PRPF38B, ZNF485, CLEC6A, ZIC1, NOMO1, ZFP69B, SLAMF1, BCL6B, SLC35D3, ELFN1, ZSCAN10, FGF19, FHDC1, NIPA2, NECTIN2, UNC13A, GBX1, POLI, FGFR1, ZNF532, ZBTB18, ADCY9, LRBA, KLHDC3, SOX17, E2F3, CLDN23, KIF11, AP3B1, TYMS, CACNG8, SAMD8, SPATS1, CNTN1, SERINC2, RAB20, BTN2A1, CALM1, CRIPTO, ANKRD49, CCND3, OLA1, FAM161A, USP44, RBM47, PCIF1, HMX1, PIPOX, ST8SIA2, EPCAM, PLSCR4, ECT2L, SRSF4, UBAP2L, SESN2, CBX1, CSMD2, ZNRF4, AFF1, PPP1R3C, MAP3K3, POU2F3, NPAS3, SLC27A6, HOXD13, NKX3-2, TET3, GSK3B, MEX3A, CLINT1, HS3ST3B1, CYB5R1, ATG16L2, RMDN1, TRIM68, DNAH5, TRIM46, SLC29A2, SPRY2, CACNG4, UGT8, HOXB13, NME1, KLF16, ATP8B1, DAG1, PGP, PCSK1, NDFIP1, PLPPR1, KLK15, ZFTRAF1, ASB8, MEF2C, PLEC, MAN1A1, FOXO1, LRFN2, ZNF438, TRPC4, AFDN, SMYD2, CLEC11A, CDKN1B, ULK2, MAD2L1BP, RADIL, ADRB1, PDK3, IPO8, VPS72, SPATA12, SVIL, GARIN6, C1orf56, DOK6, CCDC184, CCNO, FA2H, SIX2, NXF1, SLC25A38, DRC4, CD34, LZTS1, ZNF436, TAL2, IPMK, DSE, NTSR1, ZNF281, PLIN2, SNAP23, CYP8B1, EPHB4, HUS1B, NFE2L3, TNFRSF10D, ZNRF1, ANO2, TMEM121B, PCDHAC2, TNFSF9, CDHR2, FBXW11, ASIC2, CACNB2, SPTLC2, HDHD5, GIPC3, PAPSS1, ADRM1, ZC3H12C, IL1R1, NOG, HSPH1, BMP2, NHSL3, MOB3B, TMEM98, SLC35F1, ENDOD1, GJC1, GFI1, CDH3, ZNF441, PSD2, IQUB, RASSF1, AP3B2, FOLR1, TAFA2, AHCY, VCL, GRID1, SRC, MBLAC2, ZC3HAV1L, MN1, CRABP2, IRF3, ERBIN, COX16, MARVELD3, PPARGC1B, CYB561, TMEM250, DAPK1, NLGN4X, CSNK2A3, CFAP74, CCDC102A, NMS, PROC, KANK1, TERF1, STPG2, SIM1, PEX5L, CTNND2, SLC32A1, ATN1, GPM6A, SPATA16, KHDC3L, SEPHS1, NKX2-2, BTG3, RTTN, NOLC1, CHRNA1, LRFN3, S1PR5, KIAA1671, SKIDA1, RAB28, JADE1, GALNT8, KRT8, HES7, RNF2, YJEFN3, NUFIP1, ZNF483, PRKX, SMARCA5, AFG3L2, PAX3, ARF1, TFAP2C, MEIS2, PSMD11, TMEM123, CCDC8, RFTN1, ANO5, HOXD11, DRD1, RASSF2, MYL6, EMP2, STIP1, CELF4, RPS3, AP2S1, MFN2, CALB1, CYP26B1, KDM6B, FAT4, DNMT3B, PLK4, MAPK9, PITPNM3, FST, ADA2, PAPSS2, MUC4, HSD17B14, ONECUT2, KDM1B, ARAP3, VWA8, HSCB, PRKCH, STX10, HMX3, SLC22A23, PRDX1, FBN3, NR1D1, TBX15, PPP1R1A, DGKZ, AEBP2, BEND4, VANGL2, GSE1, CACNA1C, C11orf52, TSEN15, CRPPA, PM20D1, UTF1, CXXC4, LYPLA1, ELMO1, MORC3, ENTREP1, SSTR1, CACNG7, UBC, FMO5, GALNT15, EPRS1, CHRM4, TRIM66, DLG4, SNPH, CADM4, GTF2F2, PLVAP, DCLRE1C, CEBPB, IL4I1, TMPO, GPBP1, NR5A2, SPNS3, HSP90AA1, SERPINB9, GINS1, RANBP9, PRAC2, SH2B3, GLS, STOM, CD74, PKN3, NABP2, KLF10, EIF5A, UTP25, XDH, GPR15LG, EIF5B, GTF2IRD1, MGAT3, BCOR, SMC1A, SET, RUSC2, COL18A1, PDF, XKR6, SLITRK3, MOBP, RIF1, ADAMTS3, ACTC1, HOXB7, SGPP1, HSPD1, CTDSP1, LHX6, PPP1R13L, BAHD1, PTPN2, TCF7L1, EIF4EBP2, SLC7A8, AGPAT4, PTK7, OLFM2, PGM2L1, ID1, CST5, CUEDC1, PCDHGB6, IGF2BP3, TNR, CORO2B, SFR1, EDDM3B, FBLIM1, IRF1, GPX1, CEACAM21, IGF2BP1, ZC3H7A, COMMD7, ICAM1, TLCD2, HTR1B, CCDC63, ATF7IP, FOXO3, DBN1, ZFP3, ZNF563, IMPACT, ZNF777, GJC3, CHPF, ZAR1, KLK8, ADAMTS12, ZFP42, PSMA1, NFIC, LIN28A, FZD5, GATA3, CCDC85B, FARP1, HTR2A, OR52A1, PABIR2, ATXN7L1, STRA6, MRPL33, SCARA3, PRKCB, STAT6, SLCO4C1, MKRN1, MGA, WNT5A, IGSF21, FRAT2, SOX14, UBE2Z, ZC3HAV1, GNA14, GFY, SBK1, MDGA2, SUMO1, SPINDOC, NELL2, HNRNPUL1, AMT, SMCO4, HR, SLC31A2, ARSI, TRANK1, CXCR4, PHKA2, FABP6, DYRK3, PDZRN3, PTMA, DLGAP5, ALOX5, GAP43, CPB2, MYL3, SLC13A1, SORCS3, ZCCHC3, TAMALIN, ANOS1, CUL3, MIA2, TOPBP1, MOGAT1, BAZ2A, GBX2, MT4, AMOTL1, CTPS2, EVPL, MYCN, CA11, SOX3, TTC22, KCMF1, HPSE2, TRABD2B, MID1IP1, TMEM60, TPH2, ARHGEF25, PTGDR, LRRC55, TET1

Column: 41467_2023_36178_MOESM11_ESM.xlsx-Sheet1-Genes_in_10kb_vicinity_of_ZBTB12_ChIP-seq_peaks
Caption: the LTR7/HERVH subfamily, as the majority of LTR7/HERVH loci showed increased expression (D = 0.4**8**)  Supplementary Data 8
Genes (867): IGF2BP1, FER, ETV1, GJC1, NTM, FGFR1, DLGAP4, ZSCAN10, MAP3K3, FOXM1, ZNF496, SLC1A3, LINGO1, EPB41, ID1, CALB1, NUP54, ZFP69B, STMN1, CYP2S1, POU6F1, TRNP1, ZNF516, CASP8, EPCAM, FLNB, VEZF1, HAPLN4, TMEM35B, LAMB1, SEMA4C, SPINDOC, ZBED8, FBLIM1, MEX3A, HSCB, CTSZ, MYB, USP39, RBM47, SOX13, RASL11B, CTNND1, DHPS, CAPNS1, FAT1, SCGB3A2, COX16, FZD2, SNAP23, OCIAD2, SRSF4, INTS2, KRT18, C1orf216, CUL3, SVIL, CALM1, PGAP1, RPS16, TMTC1, KIAA1549, KIF15, ZFP42, SEPHS1, TRIM68, TEX261, HSP90AA1, FXYD7, KLHDC9, IMPA2, SELENOV, ACSL3, UBE2B, SALL2, DDX3X, CRLF3, PCIF1, IGDCC3, ADA2, RUNX1T1, CDKN1B, RTN2, CTDSP2, HSPH1, GLI1, DEDD2, KPNA1, EIF2AK4, REX1BD, ARHGEF4, EIF4EBP2, TMSB10, ASB8, MARVELD3, POC1B, CHEK1, CUEDC2, RGP1, MSRA, PPAT, SLC29A2, CDC25A, VSNL1, KIF11, KNSTRN, TNPO3, BCOR, PDS5B, ERBIN, SLC30A6, PROCA1, NOTCH3, MPLKIP, GMCL1, ANO8, ZNRF1, DYNC1LI1, ZNF263, ATG16L2, CAST, TSEN15, PPP1R1A, TMEM37, DLG4, FOXO4, INPP4A, JADE1, CYBRD1, CNOT2, CYB5R1, BTN2A1, PIK3AP1, MON1A, ROCK1, SAV1, AP3B2, ANXA6, ZNF644, VPS72, DMKN, SLC35C1, DRC4, NKIRAS2, CPNE2, KLRG2, KRT8, PTK7, TRPM4, NIPA2, RRM1, PPP1R13L, SERPINB9, STN1, CTPS2, AKAP10, SMCO4, DAPK1, CGRRF1, TSC22D1, ZNRF2, BRCA1, CFAP20, BCAT1, RNASET2, MGAT3, KDR, HAS3, ADGRL1, JPH4, SHMT2, PTPRK, B4GALT5, SLC2A14, AHCY, TSPAN14, DPY19L4, NME2, POLB, PCDH11X, STXBP5, DLAT, CTIF, CGNL1, ADNP, ANP32A, PPP2R1A, PECR, FSTL1, NUMA1, ATP6V1E1, TERF1, FGF2, IGF2BP3, MGA, ERVMER34-1, TPM4, GALK2, CA11, ARFGAP2, CCDC8, KIF26A, GLB1L3, YBX2, HSD17B14, ZNF668, AEBP1, SREBF2, ZNF48, RRAS2, GINS1, TRPC4, ATP11A, NOMO3, PABIR2, PDCL3, CLK1, ZFP90, CACNG8, URM1, RPS12, DUSP7, YARS2, AKT2, F2R, CASP8AP2, TUSC3, LTBP4, NAGA, RNF44, ERF, USP44, TPD52, IRF3, NUP62, AGBL5, ARHGEF2, SESN2, IGSF21, LMNB2, HK2, STAT6, DZIP1, ATP6V1G1, CCNL1, RIMKLB, NHSL3, SAT2, CACNB2, ANKMY2, SALL4, PLK4, MRE11, ZNF281, UBAP2L, ZNF821, FDFT1, EIF5B, TRERF1, DSE, ZNF670, ZNF641, AXL, MAD2L1BP, DVL3, IMPACT, SHF, PPP3R1, ZBTB7B, PRDM5, RAB7A, FAM91A1, TRIM2, MBOAT7, EIF2AK2, NCAM1, NR6A1, TPST2, TCF7L1, LRRC59, DGKZ, NLGN4X, GNAI2, HAPLN3, ETS2, NBEAL1, FMR1, TLCD3A, LRRC75B, ZNF552, TBCE, TXNL4A, JAM2, ABHD3, TBC1D16, GTF2F2, NAXE, CDH3, TMEM178B, HNRNPUL1, FAM124A, FOXI3, SMC1A, ARHGAP8, SMIM14, TLE3, AMT, PLEC, CIAO3, STK39, IGDCC4, CAPG, PRKCH, PKN3, TUBB2A, SGPP1, EPB41L1, NMI, PPCS, HS3ST3B1, GTF2IRD1, SH2B3, ETV4, SMAD3, LARS2, FRAT2, NANOG, SF3B4, GCC2, ATPSCKMT, CYCS, ADAMTS12, LMNA, GTPBP3, TET1, CBX1, FAR2, GINS3, TMEM121B, MORN4, FST, PAQR8, GRM4, TUBB3, HARS2, JAG1, PAPSS1, TNFRSF10D, ANXA2, CACHD1, PGGHG, UNC13A, HEXIM1, IRS2, KCNK5, TRIML2, SIN3A, ECI1, RTKN, TKT, JMJD1C, MYO1C, SUCLA2, TRNAU1AP, CHCHD4, HAUS4, ORMDL3, ANOS1, CRABP2, ZC3H12C, KANK1, GPD2, APPL1, GPX1, BNIP3L, INKA2, ARID4B, PPP2R2C, RGS3, CCDC12, PTER, KLF10, RIF1, RAB20, ESRP1, ZNF468, SPRED1, SESN3, AKAP8, KLF16, PPP5C, SFR1, CHAC1, ATL1, CLDN6, PDLIM7, CLPTM1, BLCAP, HINT2, AMOTL1, MUC12, GPBP1, ZNF652, EXO5, CCDC117, ETNK2, C3orf18, VTA1, RNF2, ZC3H7A, SACK1B, SRC, FBXW11, HMOX1, RTKN2, CTTN, CMAS, RBCK1, ST14, UBE2L6, PCDHGB6, EPHB4, GCFC2, MPZL1, HOMER3, TMPO, SYNE4, COL18A1, SLC25A17, ACVR1, ZNF354C, PAPSS2, H6PD, AP3B1, FANCF, STX10, HNRNPA1L2, APPBP2, NCOR2, SMYD2, SET, MLLT11, ANO6, TSTD3P, CMBL, GCNT2, MID1IP1, LRAT, UGT8, AFF1, PSMD11, AEBP2, ITGA6, RAVER2, SPTLC2, RARG, PHKA2, CYP20A1, C1RL, PAPOLA, HYOU1, S100PBP, PTMA, GPRC5B, CADM4, ADAR, FOS, TRAM2, ULK2, MORC3, HDHD5, IDI1, FYTTD1, APPL2, VANGL2, NFIC, RASSF3, CTTNBP2, TRDMT1, ITM2C, GAK, RANBP9, CTNND2, LHFPL2, TMEM98, BCL6B, PLEKHA2, MDK, PIGV, FAM169A, FNDC3A, SMAP1, SLCO5A1, SMAGP, LYPLA1, PIEZO2, PEAK1, DAG1, ARG2, PLEKHG3, ZNF483, CDC26, GPAT4, ENTPD4, RNF24, MIDN, MUC3A, SEPTIN9, DPYSL3, UTF1, TYRO3, ZNF566, ZFP36, IGSF8, ARRB1, SPRY1, BAHD1, MAGED4B, FANCC, PFN2, ENAH, ZFTRAF1, XKR6, ASPHD2, IGSF9, AR, MINK1, TMC6, SLC31A1, ZNF611, NOL4L, LONP2, DTNA, TST, ADD3, ZNF391, DAP, PRICKLE1, ZNF786, NOMO1, MAPK9, ADAM17, USP53, ZC3HAV1, PUM1, BBX, BUB1B, ZNF563, MADD, SNX9, USP8, CDH11, SLFN5, SLC18A2, DNMT3B, NADK, NABP2, SF3A3, MTFR1L, FRMD5, ACTC1, TMEM123, E2F3, ATP2A2, TMEM231, FBN3, ENGASE, ZNF18, STIP1, MIA2, ADRM1, PDK3, RBSN, CXCL5, CERK, HEBP2, COMMD7, NOMO2, PRMT7, GLT8D1, ID3, SREBF1, IRF1, RAD52, BRWD3, UBE2Z, B3GALNT2, ATP5MG, NXF1, MKRN1, SLC35F1, PRSS8, ZFP36L1, MYH9, CACNG7, NANOGP8, PALD1, NLRX1, SLCO4C1, CHCHD5, CTDSP1, PCNX2, KDM1B, OLFM2, SBK1, SERINC2, CCDC9, SLC4A7, TYMS, CDHR3, RASSF2, MSI1, NDUFA7, PTPRF, PIK3R2, PRDM11, MYCN, VCAN, TESK2, EPRS1, HBS1L, BTG3, MYL6, ZNF816-ZNF321P, LMO7, ZNF354B, SLC12A9, PRPF38B, AFG3L2, NAV2, ST13, DTX2, RMDN1, PPP1R1B, SHANK2, MRPL33, VWA8, BAZ2A, MYADM, TMEM9, DYM, MFN2, STAG1, TRIP10, TP53BP1, GNPAT, SAMHD1, FAM120B, ARHGAP45, WTIP, PLIN2, RAB42, NELL2, TLN1, C8orf58, TYK2, NECTIN2, ANO5, GDE1, PTPN2, PDZD4, WASF2, KLHL7, A2ML1, PRKD2, RARA, ARHGEF3, MMP24, KLHDC3, BCAR1, ARK2N, ZC3H6, TMEM267, ATXN2, FOXJ2, CDYL, GSE1, ZNF780A, AKT3, PGP, SLC7A8, LRFN3, TSHZ3, TUBB2B, ADCY9, KPNB1, IPO8, WDR74, FAM161A, TMEM60, ROR1, NDEL1, STRA6, DIXDC1, GALNT3, ZNF689, WBP4, AP3M1, GTF2E2, ZNF532, MOB3B, FAM135A, ERBB2, CCDC85B, UQCRH, DCTN4, ALDH3A2, GSTP1, ZNF445, TRIM33, SLC43A3, NUP155, NFATC3, PLAUR, PRDX1, ARHGEF10L, TRIM46, PDF, LRBA, HDAC8, MEF2A, CAMK2N1, PPP1R9B, FHDC1, SCARA3, SHFL, KANSL1L, SMG9, PIPOX, CUEDC1, ANTXR2, TSLIG3B, OLFML3, NECTIN1, ARAP3, ARID4A, SMARCA5, POLR2H, USP22, FCGRT, SMARCD2, DUSP5, TWSG1, RASGRP2, ERLIN1, FTL, PTPRJ, ETHE1, TARS1, ATP2C1, CLSTN1, CNTN1, PROM1, H1-0, POU2F1, DCAF4, DCLRE1C, ZNF485, PANX1, ATF7IP, CTBP2, GABRB3, CLCN3, MBLAC2, PRSS16, BNIP3, CRIPTO, NFE2L3, SCAF8, ACSF3, RAB10, CYB561, CD74, UBC, ABHD10, DLGAP5, PSMA1, CSRP2, NHSL2, CSMD2, BCL2L12, POLA2, GSK3B, EFNA3, SLC25A38, PTMS, HMCN2, OGG1, XRCC4, SUMO1, PGM2L1, ATXN7, CXXC5, TOPBP1, RAN, FGF19, PPARGC1B, STAP2, PRKCZ, CEP170B, LIN28A, CHST3, CHTF8, NRARP, STAT2, PIP4P2, SLBP, DCTN1, SAMD8, RAB11A, ABAT, LMO4, PYCARD, NIPSNAP3A, HAS2, SPRY2, PDGFA, PFN1, LSM10, GABARAPL1, FAM133B, ENO1, EIF5A, ERCC2, PREPL, ZBTB18, UTP25, SUN1, PTK2, TMEM168, STOM, BRD10, OLA1, EMP2, IFT81, ATN1, RSF1, NFATC4, POFUT3, KPTN, NCDN, TRANK1, CLMP, MGAT1, DBN1, ZNF717, PLEKHG5, CCT3, IDS, RCC1, ZNF777, SLC4A2, MRPS12, GSTA4, SERINC5, PPM1A, ACSS2, STAU2, ZNF775, TTYH1, HOOK3, MB21D2, NOLC1, REC8, TXNL4B, RCOR2, NR3C1

Column: 41467_2023_36178_MOESM11_ESM.xlsx-Sheet1-Genes_in_10kb_vicinity_of_ZBTB12_ChIP-seq_peaks_hic
Caption: the LTR7/HERVH subfamily, as the majority of LTR7/HERVH loci showed increased expression (D = 0.4**8**)  Supplementary Data 8
Genes (409): NBEAL1, FZD2, CHCHD5, PCDH11X, PPP5C, ZFTRAF1, TSLIG3B, DCTN4, LRAT, AXL, C8orf58, PTPRF, NOMO1, PDCL3, ZNF821, ETS2, ANXA2, ST14, ZFP36L1, SF3B4, CYCS, CASP8, MBLAC2, TPST2, DIXDC1, NRARP, STAU2, FLNB, NUP62, MRPL33, PGP, CAMK2N1, SOX13, BCAT1, DYM, OLA1, GSE1, ETNK2, HDHD5, SCARA3, VPS72, MYO1C, BTG3, SLC2A14, BAZ2A, CLK1, NCDN, RPS12, CCNL1, LARS2, FBXW11, PKN3, CXCL5, UQCRH, SERPINB9, SBK1, GMCL1, MDK, AGBL5, STIP1, APPL1, ARHGEF4, ZNF496, HAUS4, DUSP5, ID1, RPS16, CMAS, GABRB3, RNASET2, CNOT2, EIF5A, FSTL1, CAPG, HARS2, CHEK1, LMNB2, PCDHGB6, RAD52, IGDCC4, TPM4, TSC22D1, EPRS1, GTF2IRD1, SPRY1, LSM10, SLC7A8, FER, VEZF1, TMEM60, MFN2, COMMD7, MYH9, SLC31A1, IGSF8, ZNF668, KDR, C3orf18, ADAR, CDHR3, ARG2, IDS, DMKN, PRMT7, TCF7L1, RASGRP2, SFR1, CDC26, STXBP5, IRS2, STAT6, SEPHS1, ID3, IFT81, ROR1, MID1IP1, MAP3K3, TARS1, USP44, GLI1, ZNF563, BCOR, FAM169A, IGF2BP1, POFUT3, ARHGAP45, FOXO4, ENTPD4, FAM120B, MSI1, CTTN, CTNND1, TMEM9, MORN4, NAXE, TMEM35B, DUSP7, ABHD10, EXO5, JPH4, TRNP1, RASL11B, MB21D2, ARRB1, USP22, ZNF485, AP3B2, CASP8AP2, KANK1, ZNF483, EMP2, CACHD1, LRBA, SLC4A7, LHFPL2, PRKD2, DZIP1, SESN2, ARHGEF10L, RANBP9, FRAT2, BCL2L12, GTPBP3, PTPRJ, RIMKLB, NECTIN2, TP53BP1, PPP1R13L, SMC1A, BLCAP, MBOAT7, SNX9, MPZL1, YARS2, MLLT11, NOMO2, TUBB2A, TRIM46, ZFP42, SLC12A9, MGAT1, CUL3, NFATC3, PRSS16, HDAC8, KPNA1, SF3A3, PUM1, JAM2, CTTNBP2, PPARGC1B, SRSF4, MADD, PRDM11, FMR1, UTP25, PTER, GNPAT, DLGAP4, TRNAU1AP, CACNG7, TMC6, FANCF, NMI, SMAGP, LRFN3, ARID4A, TMEM267, MGA, ZSCAN10, CMBL, CDYL, HAPLN3, SIN3A, SLC4A2, APPBP2, ZFP36, NLGN4X, DLAT, CACNG8, RBCK1, C1RL, RARA, PEAK1, RRM1, KPTN, HMCN2, FGFR1, ZBTB7B, MRPS12, PLAUR, TMPO, PROM1, RGP1, EIF5B, PPP1R9B, ZNF445, KRT8, POLA2, LMNA, SESN3, ERBB2, IGSF21, MIA2, PDS5B, TSEN15, GPX1, PROCA1, CYB5R1, CADM4, IGF2BP3, CTDSP1, MYB, ADD3, SLC18A2, ANKMY2, PSMA1, ERLIN1, RBM47, CHAC1, FANCC, ZNF717, SET, OCIAD2, ARID4B, CUEDC1, VSNL1, CIAO3, GALNT3, MARVELD3, EIF4EBP2, GAK, RTKN2, TLE3, GCFC2, ATL1, BRWD3, NTM, FAR2, ATP2A2, SACK1B, SGPP1, STAT2, EPB41L1, KDM1B, NELL2, PLEC, ACSL3, SMARCD2, LRRC59, BNIP3, CLCN3, SVIL, CTSZ, ANTXR2, NIPSNAP3A, ETV1, DHPS, ZNF48, CDH11, ACTC1, NKIRAS2, JAG1, USP8, ARHGEF3, ANXA6, CYB561, GABARAPL1, CERK, RRAS2, PLK4, CRIPTO, PSMD11, BCAR1, DCLRE1C, SYNE4, MMP24, MGAT3, LTBP4, TRIP10, DSE, VWA8, SMAD3, UNC13A, HNRNPA1L2, ENGASE, ZNF532, SMG9, DEDD2, APPL2, MUC12, RTKN, PGM2L1, NECTIN1, COL18A1, HOMER3, TMTC1, CDC25A, ACVR1, PLEKHG5, SUMO1, TRIM68, STOM, TUBB2B, FGF2, BRCA1, MEF2A, ERCC2, MOB3B, IRF1, TRPM4, FOXI3, SHMT2, S100PBP, KCNK5, SHFL, UBAP2L, REC8, AR, FTL, FAM161A, ATXN7, ATXN2, AEBP1, ARFGAP2, DAPK1, ATF7IP, SLC35C1, LINGO1, ZNF689, PYCARD, ST13, PPM1A, BNIP3L, MON1A, KLHDC3, FCGRT, CLMP, SUCLA2, ASPHD2, ARAP3, CCDC117, SMARCA5, RARG, ERBIN, PIK3AP1, SLC43A3, ULK2, IRF3, SEPTIN9, AMOTL1, ZC3HAV1, RCOR2, TRIM33, PTPN2, ARHGEF2, CCDC85B, SMYD2, NAGA, ARHGAP8, POC1B, ADCY9, ZNF777, ZNF786, SPINDOC, TMEM98, PTK7, CGNL1, TWSG1

Column: 41467_2023_36178_MOESM7_ESM.xlsx-blue_list-Unnamed_1
Caption: 2 in parallel with three other published datasets: Petropoulos et al. (2016, pre-implantation stage E3–E7)**4**  Supplementary Data 4
Genes (87): NDUFAB1, FGF4, CHCHD10, SPP1, FKBP4, TPI1, USP28, DPPA2, SOCS1, S100A10, PDLIM1, MT-ND2, CRLF1, SCGB3A2, FRAT2, CFAP95, DCXR, POU5F1, ERVH48-1, CBR3, NANOG, GSTP1, SKIL, MT1M, FTL, SPART, TRIML2, MT1F, DMD, PHLDA3, PHLDA1, PRODH, VENTX, RPS27L, FBXO2, UQCRH, DPPA5, LITAF, ACTA1, HPGD, PRDX1, CEBPZOS, SDCCAG8, MT1G, MRS2, PHLDA2, DCPH1, FABP5, PFN1, PRDX4, NODAL, PLAAT3, PACSIN3, SEC61G, HPDL, MT1E, NPW, MT2A, ZNF578, UTF1, UPP1, TBC1D23, ABHD12B, ATP5MC1, DPEP3, CCDC169, DIAPH2, CAV1, MT1X, TPST2, BBS9, GAL, APOE, CKB, TIMP4, FOXH1, CD9, PRKAR2B, IFITM3, PKM, LDHA, CR1L, TOMM7, MT1H, ARRB1, BAX, NMRK2

Column: 41467_2023_36178_MOESM7_ESM.xlsx-blue_list-Unnamed_2
Caption: 2 in parallel with three other published datasets: Petropoulos et al. (2016, pre-implantation stage E3–E7)**4**  Supplementary Data 4
Genes (36): CDCA3, CDC20, MKI67, TUBB4B, G2E3, TUBA1C, SGO2, AURKB, ARL6IP1, CCNB1, DLGAP5, AURKA, ASPM, TOP2A, TPX2, DEPDC1, NDC80, PIF1, CENPF, SACK1D, GTSE1, BIRC5, CDCA2, UBE2S, KPNA2, JPT1, PTTG1, PSRC1, CDK1, PLK1, CKS2, CENPA, HMMR, UBE2C, CENPE, KIF23

Column: 41467_2023_36178_MOESM7_ESM.xlsx-blue_list-Unnamed_3
Caption: 2 in parallel with three other published datasets: Petropoulos et al. (2016, pre-implantation stage E3–E7)**4**  Supplementary Data 4
Genes (131): MCM4, TRIM71, PLA2G4C, MIF, H2AC14, HMGCS1, RPL27A, ACLY, RIF1, TMSB4X, RPL23, SFRP2, CA11, MT-ATP8, H3-3A, PCDH1, IGF2BP1, POLR3G, FASN, NDUFV2, PLPP2, IGF2BP3, RPL13A, MSH2, RPS20, MFGE8, NUFIP2, GPR176, TMEM132B, AK4, RPL36A, NR6A1, MAT2A, GNG5, SALL4, L1TD1, TAF15, ENAH, PTPRZ1, SAP18, PLP1, FDFT1, INSIG1, IGFBP2, DHCR24, SRRM2, CHGA, HNRNPU, TRIM24, UBR5, ACAT2, ZSCAN10, FGFBP3, LIN28B, B4GALT5, SELENOH, RPL17, NDUFA13, FEZ1, MSMO1, THY1, DBI, NUCKS1, EIF5AL1, DDX42, NME2, NME4, CTSC, NQO2, SPTBN1, VCAN, CBX5, ATF4, HMGCR, SCD, RPS10, ACO1, SLC39A1, PSIP1, RBM39, VCL, BPTF, TNIK, GRID2, MSH6, MTFP1, SLC16A1, NFE2L3, CXCL5, RCC2, ANOS1, FLT1, MYH10, SRSF5, PHC1, NEFM, PCLAF, RPS17, TMPO, KLHL4, NLGN4X, IDI1, GALNT7, IFITM1, ZIC2, NUCLEOLIN, SLC7A8, POU5F1B, UBTF, SQLE, PSPC1, DDT, SFRP1, QSER1, FADS1, HAPLN3, ACIN1, H1-5, H1-4, ATRX, NASP, DUSP6, NDUFB4, LIN28A, MT-ATP6, NBEAL1, RPL7, TXLNG, FGFR1, ZMYND8, SREBF2

Column: 41467_2023_36178_MOESM6_ESM.xlsx-Table_S4-DEGs_cluster_1_versus_clusters_0_and_2_in_Figure_3A
Caption: 1 distinct from undifferentiated hESCs that are enriched in clusters 0 and 2 (Fig. **3**)  Supplementary Data 3
Genes (148): USP28, S100A16, NDUFAB1, PRDX4, NR2F2, MT1G, FABP5, ID4, NDUFB4, IGFBP2, PRODH, ID2, DIAPH2, FKBP4, IGF2BP3, SUCLA2, FGFR1, MT-CO1, SKIL, SLC38A1, RPS29, SPART, KIF5B, SCD, TMSB15A, DNAJB6, TRIM44, MT1F, CBX5, VCL, ARRB1, BBS9, ZFP36L1, NANOG, ACTA1, ATRX, SLC2A3, GSTP1, DDX17, DUSP6, CD9, RPL13A, SEC61G, QSER1, TRIM71, PBX1, TUBA1A, MFGE8, COL2A1, BAX, CFAP95, MRS2, NR6A1, SLC7A11, SPP1, CR1L, FADS1, RPL17, HPGD, DPPA5, LDHA, DMD, SDCCAG8, RPS17, FTL, PCLAF, COX7B, DCXR, MT1E, ATG3, ARL4C, SFRP1, ATP5ME, TRIML2, NODAL, PHLDA2, TBC1D23, MT1X, NLGN4X, NUCKS1, THY1, UTF1, ID3, ZIC2, HAPLN1, CTSV, PKDCC, MT1M, TOP2A, IGF2BP1, ATP5MC1, MT1H, IFITM3, H1-5, NRP2, UPP1, MT-ND2, SFRP2, GPC3, RPL27A, NPW, MYH10, HNRNPU, PSIP1, WFDC2, TCF7L1, GAL, CCNI, SCGB3A2, SELENOH, RPS27L, TCEA1, SOCS1, ARGLU1, CHD7, ATP2B1, UQCRH, RPS10, SQLE, ARID1A, PDLIM1, LITAF, CHCHD10, APOE, MACROH2A1, SRRM2, PRDX1, PRTG, IGFBP5, ERVH48-1, SLC38A2, ANKRD11, DHCR24, DCPH1, PTMS, PLAAT3, MT2A, NMRK2, MARCKS, MEX3A, S100A10, RPS27A, TOMM7, MAP1B, UBTF, HDGF, EID1, RPL36A

Column: 41467_2023_36178_MOESM19_ESM.xlsx-Fig_5i-Unnamed_3; 41467_2023_36178_MOESM19_ESM.xlsx-Supple_Fig_2k-Unnamed_3; 41467_2023_36178_MOESM19_ESM.xlsx-Supple_Fig_10n-Unnamed_4
Genes (5): OTX1, PAX6, ZBTB16, HAND1, GATA6

Column: 41467_2023_36178_MOESM19_ESM.xlsx-Supple_Fig_4i-Unnamed_3; 41467_2023_36178_MOESM19_ESM.xlsx-Supple_Fig_10i-Unnamed_5
Genes (8): TFCP2L1, NANOG, KLF4, TBX3, PRDM14, DNMT3L, KLF5, DPPA5
